Gene lists read by software from the paper's tables and supplementary files (Rummagene). Names were converted to human gene symbols, whatever the organism studied; row order is not kept.

Genes (82): PPP2R3C, CSDE1, CCNL1, KTN1, KDM5A, DEPDC1, HDLBP, ATL2, TUT4, CDKN3, ATXN2, CLOCK, N4BP2L2, CALD1, ARID4B, PAM, RNPS1, FBXW11, IBTK, CEP95, RNGTT, CHEK1, BCLAF1, VAPB, ANKRD1, ANAPC16, MBD4, TTF1, MIER1, IP6K2, SON, MAPKAP1, PPP1R7, SMYD2, MPHOSPH10, NCOA1, FNBP4, PDCD6IP, ZCCHC9, ZCCHC7, AP1AR, KIAA1217, UTP23, ANLN, PPP6R3, MSMO1, TTC14, PARPBP, NIN, HNRNPC, SMC4, RTN4, ZZZ3, AKIP1, MFF, MSL3, GLYR1, NASP, ANKRD17, KIF14, COX10, NUB1, BIRC5, IWS1, CSPP1, NFXL1, KDM3A, CDCA7L, CHCHD7, CCDC112, ATRX, RALGPS2, BDP1, NEXN, SGO1, PRMT2, TBC1D12, SECISBP2L, KIAA0586, NAP1L1, NIPBL, COA8
Column: 13059_2018_1417_MOESM2_ESM.xlsx-Table_S4-Unnamed_1
Caption: To test the accuracy of SUPPA**2**  Tables S1–S17. (XLSX 3050 kb)

Genes (80): HNRNPC, RNGTT, ATL2, PARPBP, SON, KTN1, BDP1, NEXN, CDCA7L, NFXL1, ZCCHC7, RTN4, MIER1, MAPKAP1, RNPS1, CDKN3, ANKRD1, PRMT2, NCOA1, CSDE1, COA8, UTP23, AP1AR, MBD4, GLYR1, RALGPS2, PPP1R7, BIRC5, CALD1, KDM3A, TUT4, MFF, SECISBP2L, ATXN2, IWS1, IBTK, ATRX, SMYD2, PPP2R3C, PPP6R3, MPHOSPH10, NIPBL, KDM5A, HDLBP, CCDC112, VAPB, ZZZ3, KIAA0586, TBC1D12, DEPDC1, ANLN, ANKRD17, CLOCK, CHCHD7, ZCCHC9, CCNL1, IP6K2, PDCD6IP, NAP1L1, NUB1, TTF1, MSMO1, CEP95, TTC14, SGO1, PAM, ARID4B, NIN, FNBP4, AKIP1, MSL3, NASP, BCLAF1, KIAA1217, COX10, CHEK1, CSPP1, FBXW11, N4BP2L2, SMC4
Column: 13059_2018_1417_MOESM2_ESM.xlsx-Table_S5-Unnamed_5
Caption: To test the accuracy of SUPPA**2**  Tables S1–S17. (XLSX 3050 kb)

Genes (30): WNK1, NGLY1, RBCK1, TOP6BL, OPA1, MTRR, ARHGEF7, APP, ARAP1, SLMAP, LRRC28, NAB2, MAPK11, EHMT2, MAP3K7, MACF1, TOP3B, BRD8, PDK1, PPP3CC, CKB, FOXM1, ALKBH3, ARMC10, MAP7D1, ATF2, PUM2, CTTN, TRAF3, ITGA6
Column: 13059_2018_1417_MOESM2_ESM.xlsx-Table_S9-Unnamed_5
Caption: To test the accuracy of SUPPA**2**  Tables S1–S17. (XLSX 3050 kb)

Genes (41): EIF5B, FAM120B, KIF4A, CARS1, CSPP1, LYPLAL1, PRPF3, RO60, SPECC1, NGLY1, BTN2A2, JARID2, F3, XIAP, PAK1, SSR1, DUSP10, HMGN1, DDX24, ZBTB40, PHF14, UBE3C, GALNT11, SETD2, METAP2, DNAJA1, MORF4L2, NAP1L1, TJP1, HIF1A, ITGA3, UACA, NUFIP2, ADAM9, DEK, RBSN, FAM234A, MATR3, CANX, HNRNPDL, IGF2BP2
Column: 13059_2018_1417_MOESM2_ESM.xlsx-Table_S10-Unnamed_4; 13059_2018_1417_MOESM2_ESM.xlsx-Table_S11-Unnamed_1
Caption: To test the accuracy of SUPPA**2**  Tables S1–S17. (XLSX 3050 kb)

Genes (21): KRI1, ERLEC1, PYGL, RSRC2, DCAF10, HAUS8, DDX3X, UBA3, CASP8, PPP4R1, NDRG3, STAT2, FCHO2, FBLN1, PPP2R3C, DDX31, CMPK1, CHRAC1, SMARCA1, EML4, EEF1AKMT2
Column: 13059_2018_1417_MOESM2_ESM.xlsx-Table_S14-Unnamed_1
Caption: To test the accuracy of SUPPA**2**  Tables S1–S17. (XLSX 3050 kb)

Genes (1265): GTF2F2, NIP7, TRMT6, ZYX, SMU1, CSDE1, MTPAP, NUP42, PRMT7, TRMT2A, EIF3E, FUBP3, CALR, C19orf47, CGGBP1, CSTF2T, TARDBP, THOC1, CLK3, SND1, SF3B3, NOP2, NOL11, PSIP1, HSPE1, HNRNPF, KHSRP, TUBB, HEATR1, RPL4, DBR1, EWSR1, MRPL21, RBMS3, PAK1IP1, HSD17B10, H1-0, ASCC3, PCBP4, MRPL45, C11orf68, ZNF622, CWC15, TENT5A, RPS2, RPS16, RPL14, TAGLN2, API5, PELP1, RNPC3, MPHOSPH10, GIGYF2, SPEN, LIN28A, ADAR, MACF1, PPIL3, FAM32A, POLR2J, SYF2, ADD1, RPS3A, HNRNPA2B1, BAG4, NHP2, HNRNPUL2, TENT4B, TSEN54, RBM20, RBFOX3, EIF4H, ALKBH5, POLR2I, SCAF1, ATP5F1C, SRSF10, TOP2A, UTP11, ELAVL3, SF1, U2AF1, EPPK1, CNOT4, GTPBP10, EXOSC1, ACIN1, RBMXL1, CDK12, SRSF1, SSB, DHX36, NMD3, EIF1B, NUCKS1, NPM1, CPSF2, ECH1, RTF1, LSM10, RBM22, UBA1, HSP90AB1, RPL28, YWHAH, MRPS31, NCBP2, GPATCH4, MEX3D, SLBP, CRKL, DNAJC17, HNRNPA1L2, CWC25, SART3, RALY, IGF2BP2, RPS4X, GLRX3, MRPS5, SON, ZCCHC24, RBM15B, SRSF3, RPL27, DNAJC21, FBL, SNRPF, PTPN1, DDX46, GNL3L, PUS7, RPSA, A1CF, RBM42, ZC3H10, DYNC1H1, RRAGC, DHX35, LBR, RPL19, DHX34, ADARB1, EXOSC4, ZNF593, POLR2G, RBPMS, DDX56, SYNE1, MRPL40, RPL13A, PFN1, POU5F1, PUF60, NAA38, PPIH, VCP, RRBP1, PRPF31, SPATS2, FRG1, EIF3CL, LSM3, SRPK1, GOT2, CNBP, TSLIG3A, SRFBP1, RRP1B, ELAVL2, HNRNPM, UNK, ZCCHC3, ZNFX1, HADHB, TCERG1, ELAVL1, ZC3H7A, PCSK9, RBM10, SAMD4B, ESF1, MTIF2, CDKN2A, FLNB, RPL22, RRP9, RPL32, MTERF1, XRN2, SECISBP2, EIF2S1, BMS1, TDRD3, PA2G4, URB1, DDX27, TRPT1, HNRNPH3, MATR3, CPEB1, PRPF38B, THOC5, CSRP1, RPL5, SUCLG1, SFPQ, BUD31, HNRNPDL, RPP25, DIAPH1, MEPCE, DDX10, CCT4, FNDC3A, MRPS7, DCAF13, ANP32B, STRBP, POLRMT, SAP18, BZW1, SRSF6, WDR33, CNOT1, PURB, PUS1, EIF5, BYSL, GANAB, PSPC1, NOVA2, ISG20L2, THOC2, ZNF768, AKAP8L, MDH2, FDPS, DCN, HLTF, TIAL1, HNRNPD, DUT, SCG3, HNRNPR, YTHDC2, SRP72, RCC1L, XRCC6, ZMAT3, ZNF385A, DAZ1, POP1, ZNF326, MRPL2, SRRM1, ANKHD1, RPS20, MRPL20, NQO1, GTF2F1, CPSF4, MRPS26, HMGB3, CPSF6, CPSF1, WDR6, TSNAX, RBMX, TRIP6, ABT1, MRPS14, DDX50, MRPL41, SEC61A1, DDX42, TRNAU1AP, PARP1, RBMS2, CDK11B, POP7, ZNF579, EIF4A2, PRPF19, LUC7L2, TFIP11, WBP11, POLR2B, IMMT, MYBBP1A, NLRP11, SSBP1, ZMAT2, NOM1, RPS12, NGDN, SNW1, CCDC124, DDX17, EZR, NUFIP2, MRPS15, PPAN-P2RY11, MRPL43, SAMSN1, RPS27A, MRPS24, PABPN1, SRSF8, MRPL39, SELENOH, UBE2O, PABPC4, RPF1, DUSP14, DHX38, NOL7, IPO5, SMC1A, SERBP1, PTRH1, RPS19, TPT1, CDC42EP4, HNRNPU, COL14A1, JMJD6, RPS15A, DUSP11, UBE2D1, CKAP4, CHD2, EIF3A, MRPS21, PTBP2, HSPG2, YWHAG, MRPS12, RBM12, SEC23IP, RCC2, WDR3, PAPOLB, THRAP3, ZFP36, CCDC12, SNRNP40, TSEN2, EIF5B, AEN, MOV10, RPL36A, RACK1, LRRC59, RBM28, EIF5A, CLP1, ALDH18A1, SNRNP35, WDR77, MRPS18C, FCF1, CCDC47, CCT3, NOSIP, MRPL13, SAFB, KRT18, SRSF11, GRB2, GDI2, G3BP2, RPL6, NKRF, TRAP1, GEMIN7, PUM2, FAM133B, XRN1, ZC3H4, ARHGEF1, XIRP1, HMGN5, JUN, MRPS35, SCNM1, SORBS2, FSCN1, TCP1, DHX16, ZCCHC17, CFAP20, PDCD11, ERI3, TBL2, YWHAE, RPL12, TUFM, AATF, ZCCHC9, RBM47, PRPF40B, ADK, NBPF10, MKRN1, CASC3, TSLIG3B, NOL12, MTREX, HDGF, RBPMS2, EIF4A1, XPO1, FYTTD1, UPF3B, TOP1, LUC7L, NOL8, PDCD7, UTP18, PTCD3, PRPF18, DYNC1LI1, RALYL, NUMA1, RBM4B, HNRNPC, PCDH20, UBAP2L, PLEC, CWC27, MRM3, YBX1, SART1, PHAX, U2AF1L4, USP36, SURF2, PCBP3, BRDT, DHX29, TSR1, RPL36, ESRP1, MRPS23, MRPL27, RPS5, EIF4A3, RRP12, TGS1, EIF4E, BCAS2, ELAPOR1, POLR2K, IMP3, MAGOH, SYNCRIP, SLC25A5, TTF2, RPL17, XAB2, H4C8, EIF3H, PRMT5, GEMIN8, HNRNPH2, GFM1, LSM1, PRPF40A, DZIP3, PPP2CA, PRKDC, CDK13, AKAP1, POLR1G, RRP7A, PPP1R9B, GRWD1, RPL3, DNAJC8, CLTC, ETF1, NOP16, MEX3A, CTNNBL1, UTP15, NAF1, HNRNPUL1, SNRNP25, GTF2E2, PCBP2, DDX52, YTHDF3, MYEF2, MYO5A, PARN, MRPL9, LGALS3, PABPC5, FASTKD2, HMGB1, SNRPB, NAT10, WDR46, STXBP1, CD2BP2, RAMAC, LARP1B, EEF2, FBLL1, STAU2, TUT7, MAPRE1, CSTF2, HSP90AA1, RNPS1, SUB1, FLNA, HK2, SF3A3, ROCK2, MKRN2, RIDA, LARP1, RPL24, DUS3L, CORO1A, NSUN5, GOLGB1, CAVIN1, SMN1, CCT6A, RRP1, RBM14, NFX1, R3HDM1, SNU13, MFAP1, NOLC1, NUSAP1, SAMD4A, SNRPG, POLR1F, FIP1L1, H1-3, POLDIP3, NKAP, PPIA, DDX49, HNRNPL, RIMS1, FARSB, UTP6, SLTM, PPIL2, NUDT21, PABPC4L, TPR, PHF6, PTCD2, GNL2, CHLSN, TRA2B, SNRPD1, SDAD1, TXNL4A, PRPF3, TPI1, RPL10A, FAM120C, MRPL32, KPNA2, IGF2BP3, C14orf93, ZFP36L2, UTP3, HEXIM1, FXR1, NOP14, DDX47, SURF6, TRUB2, CSTF3, DHX15, DHX9, PWP2, EIF5A2, KHDRBS2, MYH9, DARS1, NOL3, PRPF8, ARF1, TNRC6A, HARS2, LSM5, RC3H2, CLK1, EIF4G1, PTBP1, GSPT2, SNRPN, GEMIN6, ELAC2, PNN, TNRC6B, TRIM25, DHX33, SRRT, WTAP, MRPL14, CCDC59, APOBEC3C, RBBP6, PATL1, POLR2D, RPS25, ZC3H7B, PRP4K, UBE2L3, ENOX1, SNIP1, CFAP65, RPL26, SRSF9, PPP1R8, RBM34, PUM1, HSP90B1, EIF4G3, SNRPD3, CDC5L, DDX28, SRPRA, SRP68, RBM19, GPATCH8, C1QBP, LYAR, GAR1, PHF5A, RBFOX2, EXOSC10, RBM11, TSEN34, PDIA3, SRP19, WBP4, UBC, EED, PPIB, DDX6, PES1, TRMT1, HNRNPK, SARS2, RBM24, WDR83, RBM3, MAZ, RADX, NOMO1, FASN, MTO1, RPS19BP1, NCBP1, FKBP4, ADARB2, U2AF2, RSRC1, UTP14A, ANP32A, DAP3, CSNK1E, SBDS, EEF1A1, RBM6, DDX41, CPEB4, SERPINH1, ZRSR2, LRP1, RPS11, RBM45, RPS3, PUM3, SRSF7, SUMO1, PDIA4, EIF4B, IMP4, ATP5F1A, RBM25, HNRNPH1, ACTN1, MRPL28, WDR75, CS, EIF4G2, LSM14A, MBNL3, RBFOX1, LIN28B, RPUSD2, SF3B5, CPEB3, OLA1, TUT1, ZCCHC8, DDX3X, SNTB2, ACTB, TCEA1, HNRNPA1, PRDX1, RPL35A, FKBP3, GTPBP1, RPL22L1, RBM12B, TFAM, FAU, IGF2BP1, PWP1, DNAJC2, CHCHD1, FLYWCH2, UBE2I, BCLAF1, ZBTB11, H1-10, MTDH, APOBEC3B, NOMO3, UTP20, PURA, PDIA6, PPIL4, NOP58, PRKRA, PRPF39, OTUD4, IVNS1ABP, TRIM28, CCDC86, KPNB1, NUCLEOLIN, LAS1L, HSPA1A, YTHDF2, FASTK, ZNF138, BICC1, APEH, LLPH, DDX51, RBM4, KTN1, TRIM71, RPS18, FXR2, WDR25, HELZ, RTRAF, CELF2, SSBP3, ABCF1, UTP4, WDR36, HEATR6, EXOSC6, HNRNPA0, KRI1, NOL10, NSA2, SF3A1, RP9, MAGOHB, RPS10, DDX24, SNRNP70, RPS6, RPL27A, DNTTIP2, ATXN2, EXOSC9, ZMAT5, PRR3, MRPS9, FASTKD5, LSM14B, SF3B2, GEMIN5, CELF3, LRRC47, BUD23, UBE2N, SUPT5H, ZC3H15, NOVA1, YARS2, HMGB2, ZC3H14, HSPA1B, RAVER1, TBL3, BZW2, PURG, MRPL3, HMGN2, BOP1, RPP30, PPIL1, YBX2, TSFM, QKI, NDUFV3, GPX4, FASTKD3, DNM1, PPP4R2, PCBP1, TPD52L2, NOMO2, TNPO1, KHDRBS1, TBCA, RPS21, DDX20, CANX, PPHLN1, ENO1, SRRM2, TRA2A, RPL8, PCF11, MSI1, SNRPB2, SNRNP48, BRIX1, PEBP1, SUMO2, RAVER2, SNRPC, FARSA, LSM4, HLA-A, MRM1, G3BP1, CPSF7, CSTF1, RPS13, HNRNPAB, APOBEC3F, RPL7A, GNL3, KIF1C, SUPV3L1, RBM41, BTF3, RPN1, MEX3B, NOP53, APEX1, TAF15, BST2, MKI67, SPATS2L, MRPL10, PPP1CC, PAPOLA, ZCCHC7, AHNAK, RPF2, POLR1E, ISY1, SPTAN1, RRP8, CWC22, ANXA7, RPL21, EEF1G, HNRNPA3, SEC61B, PQBP1, TACO1, PPARGC1A, LSG1, H1-5, ZC3HAV1, TXNL4B, CCDC137, PABPC3, RC3H1, PABPC1, PPIE, MAP4, SLC3A2, SPTBN1, PRPF6, LSM2, MBNL2, HUWE1, DDX1, KCTD12, SNRPA1, REXO4, NOC2L, TUT4, SMNDC1, PDAP1, SF3A2, RPS27, TFB2M, YTHDC1, PNPT1, RPL29, NUDT16L1, TIA1, RBM26, TWF2, HSPA5, CCAR1, DDX55, MRPL54, MRPL22, YJU2, NAP1L1, GPATCH1, EIF1, RPS23, RBM17, RBM38, CCDC9, HSPB1, KYAT3, RPL10, RPS15, CPEB2, SNRPD2, ILF2, MRPL37, THOC7, DAZAP1, RPL35, RBMX2, DHX32, LTA4H, ATXN2L, DSP, CIRSR, CTNNA1, RBM7, RPUSD3, ZRANB2, AFF2, EMG1, LARP4B, CRNKL1, MRPL1, ZFC3H1, SF3B1, PARP12, POLR2H, CIRBP, ELAVL4, ACAA2, HSPA8, PTCD1, RBM8A, HTATSF1, MARK2, PIN4, NASP, ZCRB1, UBTF, TOP3B, DDX54, SMG1, GRN, NVL, AKAP8, LRPPRC, IFIT5, SRSF2, C1orf52, ASS1, ZNF598, HNRNPCL1, RDX, DIDO1, STAU1, TNS1, DDX31, MRPL44, SEC63, PYM1, PRMT1, EIF2AK2, RAN, NXF1, CEBPZ, VIRMA, C2orf15, EXOSC2, SSRP1, DDX18, RBM15, GCN1, SPOUT1, CELF6, PEG10, YTHDF1, H1-2, ZC3H11A, SLU7, FASTKD4, EIF4E2, FUBP1, MEX3C, RPS26, RPS9, RPL11, UTP23, ANKRD17, CLNS1A, NME1, FSAF1, NONO, P4HB, DMGDH, MBNL1, RPS28, SRSF12, RARS2, RBM39, PPAN, UTP14C, NCOA5, ESRP2, BCCIP, L1TD1, USO1, RPL23A, IFI16, SNRNP200, DHX57, H1-4, GTPBP4, ZC3H18, EIF3L, ZFR, SRP54, SLC25A11, ZNF346, DDX5, SNRNP27, POLR2A, SUPT6H, CELF4, RPL30, EIF1AX, MRPL19, RSL1D1, LUC7L3, NGRN, RPS24, USP10, PKN2, STRAP, PSMD4, LSM7, SNRPE, PNO1, FASTKD1, HDAC2, METAP2, MTHFSD, MYO18A, ZNHIT6, RPS14, CELF1, ZFP36L1, INTS6, EIF3D, PLRG1, FUS, SSR1, LARP7, RBM33, AQR, THOC3, RPL23, ESS2, CDC40, PPP2R1A, RRS1, ARCN1, R3HDM2, SRPK3, TFB1M, RPGR, SECISBP2L, FNDC3B, RRP15, ERAL1, YWHAZ, MDN1, RBM46, XPO5, POLR2F, ALDOA, RPL7, STIP1, RPS27L, NCBP3, TFRC, HERC5, NOC3L, MRPL4, DKC1, TEX10, TES, SRP14, SF3B4, LGALS1, THOC6, CLK4, MCAT, MRPL15, RPL31, DDX23, CPNE3, SUPT16H, PSMC1, FBRSL1, NSUN2, ILF3, GRSF1, ALDH6A1, ANXA2, CHERP, PRPF4, PRPF38A, HNRNPLL, POLR2E, BUD13, C12orf43, RPS8, MRPS30, EFTUD2, C1orf35, EBNA1BP2, ZNF207, CLK2, MRPS11, POLR2L, TCF20, FAM120A, S100A4, EDF1, DIS3, HSPA9, RBM5, RPL13, ZC3H13, HSPA1L, MAK16, TXN, RPUSD4, ERH, S100A16, ANXA11, HSPD1, LARP4, PEF1, LSM6, SLC16A3, RPL18A, SRSF4, RPS17, RPS7, UCHL5, KHDRBS3, EIF3C, PPRC1, THUMPD1, XRCC5, KRR1, ZC3H8, RPL15, MRPS27, RTN4, SRSF5, MRPS28, YLPM1, ZNF638, FMR1, RBM27, NOL6, RPLP0, WDR43, DDX21, TRIM56, MRPL11, CAPRIN1, DCD, MRPL42, RBMS1, SRRM4, CNN3, CHD3, SARNP, NAP1L4, FAM50A, SRPK2, USP39, UBAP2, MRTO4, TCOF1, EIF4ENIF1, CSTB, ACTN4, CELF5, POLR2C, HMG20B, GSPT1, DHX8, UPF1, SNRPA, FTSJ3, TCF25, EIF3G, NOC4L, URB2, MECP2, EIF2S2, DEK, PPWD1, RBM23, PCDHGA9, SAFB2, MANF, CCDC9B, NAA15, REPIN1, YARS1, NMT1, RSRC2, CPSF3, RPL7L1, MSI2, ARL6IP4, NPM3, CISD2, DHX30, HDLBP, PPIG, SRRM3, NOP56, PPP1R10, CAST, UBFD1, ALG13, RPL37A
Column: 13059_2018_1417_MOESM2_ESM.xlsx-Table_S17-Unnamed_1
Caption: To test the accuracy of SUPPA**2**  Tables S1–S17. (XLSX 3050 kb)

Paper: PMC5866513
